Paper: PMC10248863
Gene lists read by software from the paper's tables and supplementary files (Rummagene). Names were converted to human gene symbols, whatever the organism studied; row order is not kept.

Column: mmc2.xlsx-S2-Supplementary_Table_S2_All_somatic_exonic_alterations
Caption: Supplementary data 2
Genes (860): A2M A2ML1 AACS ABCA8 ABCC1 ABCC11 ABCC2 ABCC6 ABHD17B ACAD11 ACAN ACKR4 ACO1 ADAM20 ADAM33 ADCY8 ADGRB3 ADGRE2 ADGRG3 ADGRG5 ADGRV1 ADNP2 ADRM1 AFF1 AGA AGAP9 AGRN AGXT2 AHNAK2 AHRR AK8 AKAP13 AKAP6 ALDH1A3 ALPG AMER2 AMN1 ANAPC1 ANK1 ANK2 ANKRD22 ANKRD24 ANKRD35 ANKRD62 ANKS1A ANO5 ANO8 ANTXR2 ANXA11 AP1B1 APOBEC3A_B APOBR ARAP2 ARFGEF3 ARHGAP23 ARHGAP24 ARHGAP35 ARHGAP44 ARHGEF10L ARHGEF15 ARMC12 ARPC4 ARPP21 ASIC1 ATAD3B ATF7IP ATG13 ATOSA ATP11A ATP7A ATP8B2 ATXN1 ATXN7 AURKA AURKAIP1 AXDND1 BAAT BAGE3 BAGE4 BAGE5 BHLHA15 BIRC6 BLK BLM BPNT1 BPTF BRCA2 BRD2 BRF1 BTBD7 BTBD8 C10orf53 C1QL1 C1QL2 C1QTNF9 C1orf115 C21orf58 C3orf52 C4BPA C6orf163 C7 CABIN1 CACHD1 CACNA1A CACNA1H CACNA2D1 CAD CAGE1 CAMK2B CAMKK2 CAMSAP2 CASKIN1 CASKIN2 CASR CBLN4 CBR1 CBX4 CCDC116 CCDC13 CCDC134 CCDC180 CCDC6 CCDC66 CCKAR CCNF CCP110 CD109 CD163L1 CD1D CD6 CDC16 CDC37 CDC7 CDH23 CDH26 CDKL3 CEACAM19 CEACAM4 CEBPE CELA2A CEMIP CEP19 CES5A CFAP52 CFAP92 CGAS CGB1 CGB8 CGN CHERP CHRNA4 CIMAP1B CIMIP2A CIMIP7 CIZ1 CLCN2 CLTCL1 CNGB3 CNOT2 CNTNAP2 CNTNAP4 COBL COL1A1 COL22A1 COL4A6 COL5A1 COL6A6 COL9A2 COMMD1 COMP COPS4 CR1 CR1L CRB1 CREBBP CRNN CROCC CRY2 CRYAB CSK CSMD1 CSMD2 CSPG4 CSTF2T CT45A1 CTAGE15 CTIF CTPS2 CUX1 CXADR CXCL6 CYFIP1 CYFIP2 CYP21A2 CYP2A6 CYP2A7 CYP2C9 CYTIP DAB2IP DCAF4 DDHD2 DDX52 DEK DENND4B DEPDC5 DERA DHDDS DIP2B DIRAS1 DIS3L2 DLC1 DLGAP1 DLX6 DMD DNAAF2 DNAH1 DNAH11 DNAH7 DNAH8 DNAJC1 DNAJC11 DOCK7 DPH1 DPH5 DTHD1 DUOX1 DYNC2H1 ECHS1 EDA2R EDN3 EEFSEC EFHB EIF2S1 EIF4G1 EPC2 EPHA8 EPHB4 ERGIC2 ESRP1 EVC2 EVPLL EXD3 EXOC7 EYS EZH1 F9 FAM110B FAM124B FAM13C FAM50A FAM81A FAM9B FAT3 FAT4 FBRSL1 FBXO28 FBXW10 FCHO1 FCHO2 FETUB FGA FHAD1 FHL3 FILIP1L FIMP1 FLACC1 FLG2 FN1 FOCAD FOXB1 FOXD4 FOXD4L5 FOXJ3 FPR1 FPR2 FRMD3 FRMD4B FSCN3 FSHR FSIP2 FZD5 FZR1 GABBR2 GABRA5 GAGE2A GBF1 GCGR GCNT3 GGT1 GLB1L3 GLCE GLI1 GLI3 GLIPR1 GLMP GOLGA6A GOLGA6B GOLGA6L1 GOLGA8J GOLGB1 GPAT2 GPR37L1 GPRC6A GRIA4 GRID2IP GRIN2A GRM5 GSN GTPBP4 GUCY1A1 GZF1 H1-4 H1-8 H2AC12 HAGHL HCN2 HDGFL1 HERC1 HERC2 HIPK4 HLA-F HLCS HMCN1 HOOK3 HOXD10 HRNR HSD3B1 HSPG2 HYAL3 HYDIN IFIH1 IFNL1 IFT172 IGFN1 IGSF3 IL1R2 IL1RAPL1 IL37 INO80 INSM2 INTS12 INTS3 IPO9 IQGAP1 IQGAP2 IQGAP3 IQSEC1 IRAK1 ISLR ITCH ITGA8 ITGB4 IVL JAM2 JARID2 JKAMP JPH1 KAZN KCNA3 KCNA4 KCNH5 KCNMB3 KCNQ2 KCNQ4 KCNU1 KCTD16 KDM6A KDM6B KDM8 KHDRBS3 KIF21A KIF26B KIF9 KIFC2 KIRREL1 KLHDC7A KMT2D KPNA5 KPNA7 KRABD2 KRT6B KRTAP10-12 KRTAP10-6 KRTAP4-11 KRTAP4-2 KRTAP4-9 LACTB2 LAMA4 LCE1E LCP2 LDLR LEFTY1 LGSN LHX2 LILRA4 LILRB2 LILRB5 LIPF LONP2 LRFN1 LRFN2 LRIT1 LRP2 LRP2BP LRRC10 LRRC26 LRRC37A3 LRRC38 LRRC71 LRRIQ1 LRRK2 LSM10 LTBP1 LY75-CD302 LYST LYVE1 MACF1 MAGEB1 MAMDC4 MAML2 MAN2B2 MAP3K5 MAPK12 MAPKBP1 MAS1 MAST3 MCM6 MDC1 MDGA2 MED13L MEIS1 METTL13 MID2 MKKS MKNK1 MMP24 MOBP MOCS2 MORF4L2 MTHFD1 MTHFR MTMR1 MUC12 MUC17 MUC4 MUC5B MVP MYADML2 MYCBP2 MYH1 MYH13 MYH2 MYH4 MYH6 MYH7B MYLK2 MYO16 MYO1C MYO1E MYO7B MYO9B MYRF MYSM1 MYT1 NACA NACAD NAGA NALCN NAP1L3 NAT14 NAV1 NAV2 NBPF10 NBPF11 NBPF15 NCAPD3 NCDN NCKAP5 NCOA6 NDE1 NDUFB9 NDUFV1 NECAP1 NEGR1 NEURL1 NF1 NGLY1 NLN NLRP5 NOS2 NOS3 NPAS2 NPC1L1 NPEPPS NPIPA1 NPIPB6 NPSR1 NT5C1B-RDH14 NTSR1 NUP205 NUP210 NUP37 NUTM1 NUTM2B OBSCN OR10G7 OR10G9 OR10P1 OR11H1 OR11H12 OR2A25 OR2A42 OR2L3 OR2T2 OR4C16 OR4K14 OR4P4 OR51B6 OR5L1 OR6S1 OR9G1 OR9G4 OR9Q1 OSGIN2 OTOA OTUB1 OTUD1 OTUD7A OVCH2 P3H2 P4HA3 PADI1 PAK4 PARD3B PATJ PAXIP1 PCDH11X PCDH15 PCDHA10 PCDHA6 PCDHA9 PCDHB8 PCDHGA4 PCDHGA7 PCGF2 PCMT1 PCMTD2 PCNT PCNX1 PDE11A PDE4DIP PDE6C PDPR PDXDC1 PDZRN3 PEAK1 PENK PER3 PEX13 PFDN5 PI4KA PIEZO1 PIGA PKD1 PKN1 PKNOX2 PLBD1 PLEKHD1 PLEKHG4 PLEKHH2 PLEKHM2 PLEKHM3 PLOD2 PLPP1 PLXNB3 PMFBP1 POLG POLR2B POTEM POU2AF2 PPEF1 PPFIA1 PPFIA3 PPM1E PPM1L PPP1R13L PPP2R2B PPP2R5C PPP4R2 PPP4R4 PRAG1 PRAM1 PRAMEF11 PRDM12 PRDM2 PRDM9 PREB PRKAA2 PRKCA PRKCB PRKCG PRMT2IP PRR30 PRRG3 PRRG4 PRRT3 PRSS56 PRTFDC1 PSG9 PSMB5 PSMD14 PTCHD3 PTPN7 PTPRC PTPRZ1 PVRIG PXDNL PXK R3HDM1 RAI14 RALGAPB RAP1GAP RASIP1 RB1 RBM14-RBM4 RECK RELN RERE RESP18 RETSAT RFPL4A RIMBP3 RIN3 RNF141 RNF144B RNF168 RNF213 RNF223 RNF31 RNF34 ROCK2 RP2 RPS2 RPTOR RPUSD1 RRBP1 RSPH14 RTL1 RTL10 RXYLT1 RYR1 RYR2 RYR3 SAC3D1 SACK1B SACK1C SALL1 SALL2 SASH1 SBF2 SCAND3 SCFD2 SCN5A SCN7A SCN8A SCN9A SDC3 SDK1 SEC14L5 SEC62 SEMA4D SEMA4F SEMA5A SEMA5B SEMA6C SERPINA3 SERPINA6 SEZ6L SFTPA1 SFXN4 SH2B1 SH2B3 SH3BP4 SIGLEC7 SIPA1L2 SLA SLC10A6 SLC17A7 SLC22A12 SLC24A2 SLC25A22 SLC25A51 SLC26A4 SLC35G4 SLC35G6 SLC39A6 SLC3A2 SLC44A2 SLC45A2 SLC46A3 SLC4A1 SLC5A4 SLC6A11 SLC6A18 SLC7A4 SLC7A8 SLC9A7 SLFN11 SLIT3 SMAD2 SMG1 SMG7 SMPD3 SMPDL3A SNED1 SNX21 SNX32 SORCS3 SOX17 SPACA1 SPANXD SPATA12 SPATA31C1 SPATA31F1 SPATS1 SPDYE5 SPTBN1 SPTBN2 SPTBN5 SQLE SRCAP SSH1 ST6GALNAC5 STARD9 STAT4 STEAP2 STIM1 STK25 STK36 STPG2 STRA6 STX12 STX18 STX3 STXBP1 SULF2 SUSD4 SYNE2 TAF1L TARBP1 TARP TBC1D2 TBC1D26 TBC1D2B TBC1D3G TBC1D3H TBC1D9 TCN2 TCOF1 TES TFAP2B TFAP2D TFPI TG TGFBI THNSL1 THSD1 TM9SF1 TMC4 TMCC3 TMEM151A TMEM169 TMEM200B TMEM212 TMEM255A TMEM40 TMTC1 TNIP1 TNR TNRC6B TOP6BL TP53 TPCN2 TRAM1 TREM1 TRIM31 TRIM49C TRIOBP TRMT61B TRO TRPS1 TRUB2 TSLIG3C TSPYL2 TSSK1B TTC23L TTC29 TTC31 TTI2 TTN TUBB2A TUBGCP2 TUT1 UBE2QL1 UBR3 UGGT1 UNC13B UNC5B UNC5D UNC80 USP17L10 USP17L11 USP17L2 USP20 USP51 VIPR1 VPS13D VRK3 VSIG4 WBP1 WLS WNK1 WT1 WWC2 WWOX XDH XIRP2 XRCC3 ZBTB25 ZC3H15 ZC4H2 ZDBF2 ZFAT ZFHX2 ZFYVE9 ZHX1 ZMYM4 ZMYND8 ZNF12 ZNF132 ZNF219 ZNF300 ZNF318 ZNF335 ZNF438 ZNF449 ZNF451 ZNF492 ZNF541 ZNF566 ZNF569 ZNF573 ZNF577 ZNF646 ZNF774 ZNF790 ZNF837 ZNG1B ZSCAN4 ZSCAN9

Column: mmc2.xlsx-S3-Supplementary_Table_S3_Predispose_genes_analysis
Caption: Supplementary data 2
Genes (154): ABL1 ACO1 AFF1 AHNAK AKAP9 ANK3 ARFGAP1 ARFGEF1 ARHGAP35 ARHGEF12 ARID1A ARID1B ASPSCR1 BNC2 BPTF BRCA1 BRCA2 CAD CAMTA1 CARS1 CAST CBFA2T3 CBLB CBLC CD79A CEP43 CHD4 CIC CLIP1 CLTCL1 COL1A1 COL7A1 CREB3L2 CSNK1G3 CTTN DAXX DDX10 DHX35 DIS3 DOCK8 ECT2L EGFR EIF2AK3 EPHB2 EPS15 ERBIN ERC1 ETV1 EXT2 EZR FANCF FANCI FAT1 FAT2 FH FLI1 FOXA2 GJB2 GPC3 GRIN2A HDAC9 HMBS IL6ST IL7R IREB2 IRF2 ITSN1 JMY KALRN KAT6A KDR KIF5B KIT KMT2D LAMA2 LIFR LIMA1 LRIG3 LRPPRC LZTR1 MACF1 MAML2 MCM3 MED23 MLH1 MLH3 MLLT10 MMP2 MSH2 MSI2 MYH14 MYOD1 NCOR2 NDRG1 NFATC4 NFIB NHP2 NRG1 NSD1 NTRK1 NUP214 NUP98 NUTM1 PCSK5 PHOX2B PIK3C2B PLXNA1 PLXNB2 PMS1 PMS2 POLE POLR2B POT1 PPP6C PRDM16 PRKAR1A PTPRB PTPRC PTPRF RANBP17 RHBDF2 RNF213 RNF43 ROBO2 ROS1 SEC24D SH2B3 SLC25A13 SLX4 SMARCA1 SMO SOX9 SPEN SRSF2 STARD13 SVEP1 TAF1 TAOK2 TCF3 TET1 TFEB THRAP3 TP53BP1 TRIP10 TRRAP TSC2 TSHR VTI1A WIPF1 WRN ZFHX3 ZNF292 ZNF384 ZNF521

Column: mmc2.xlsx-S4-Supplementary_Table_S4_Driver_mutation_analysis
Caption: Supplementary data 2
Genes (44): AFF1 ARHGAP35 ATF7IP ATG13 BLM BRCA2 CCDC6 CLTCL1 COL1A1 CREBBP CUX1 DAB2IP DEK DIS3L2 DMD FN1 FZR1 GRIN2A HERC1 HOOK3 KDM6A KDM6B KMT2D LRRK2 LTBP1 MAML2 MYCBP2 NAV1 NBPF10 NF1 NUTM1 PRDM2 PTPRC RB1 RNF213 SH2B3 SLC3A2 SMAD2 SOX17 SRCAP TP53 WT1 ZMYM4 ZNF451
